Paper: PMC13727722
Gene lists read by software from the paper's tables and supplementary files (Rummagene). Names were converted to human gene symbols, whatever the organism studied; row order is not kept.

Column: v1.xml-Table_1-Biomarker; Supplementaryfile1.docx-4-Biomarker; Supplementaryfile1.docx-7-LABORATORY_MARKERS
Genes (7): CRP, LBP, SERPINA1, HRG, PON1, SERPINA3, AGT
